Source: Rummagene, which extracts columns of genes from supplementary tables. Genes are given as human symbols even where the study used another organism, and not in the table's order.

Genes (950): ABCD3, ABCF2, ABLIM3, ACACA, ACAD11, ACBD5, ACSL3, ACTB, ACTG1, ACTL6A, ACTN1, ACTR2, ACTR3, ADAMTS1, ADD1, ADD3, ADNP, AEBP1, AFAP1, AFDN, AHCY, AHNAK, AIMP1, AIMP2, AKAP13, AKAP17A, AKAP8, AKAP9, ALB, ALDH7A1, ALDOA, ANKHD1, ANPEP, ANXA1, ANXA5, AP1B1, AP1G1, AP2A1, AP2A2, AP2B1, AP2M1, AP2S1, AP3B1, AP3D1, AP3M1, AP3S1, APC, ARCN1, ARF4, ARGLU1, ARHGAP22, ARHGAP23, ARHGDIA, ARHGEF17, ARHGEF2, ARHGEF28, ARHGEF40, ARHGEF5, ARID5B, ARL6IP4, ARMCX1, ARMCX2, ARMCX3, ARPC1B, ARPC2, ARPC3, ARPC4, ARPC5, ASCC3, ASPH, ATAD3A, ATAD3B, ATP2A2, ATP5F1A, ATP5F1B, ATP5F1C, ATP5IF1, ATP5MF, ATP5MK, ATP5PF, ATP5PO, ATRX, ATXN2L, BAG2, BAIAP2, BANF1, BASP1, BCLAF1, BMP2K, BRI3BP, BTBD2, BUD13, C1QBP, C1QTNF2, C1QTNF3, C1orf35, CACTIN, CALML5, CALR, CALU, CAMSAP2, CANX, CAPN1, CAPRIN1, CAPZA1, CAPZA2, CAPZB, CARD10, CAT, CAV1, CAV2, CAVIN1, CAVIN2, CAVIN3, CBX1, CBX3, CBX8, CCDC158, CCDC47, CCDC80, CCDC88A, CCN1, CCN2, CCNL1, CCNT1, CCP110, CCPG1, CCSER2, CCT4, CD44, CDC42, CDC42BPA, CDC42BPB, CDK5, CDK5RAP2, CDK9, CEMIP, CENPE, CEP128, CEP131, CEP135, CEP170, CEP170B, CEP290, CEP97, CFAP410, CFL1, CHCHD3, CHD4, CHERP, CISD3, CKAP4, CKAP5, CLASP1, CLIC1, CLIC4, CLK3, CNKSR3, CNOT12, CNOT6L, CNP, COL12A1, COL14A1, COL15A1, COL16A1, COL18A1, COL1A1, COL1A2, COL21A1, COL3A1, COL5A1, COL5A2, COL6A1, COL6A2, COL6A3, COLEC12, COPA, COPB1, COXFA4, CPS1, CPSF4, CPSF6, CPXM2, CPZ, CREBBP, CRIP1, CSRP1, CSRP2, CST3, CSTA, CSTB, CTSA, CTSB, CTSK, CYC1, DAB2IP, DARS1, DCD, DDOST, DDRGK1, DDX1, DDX17, DDX20, DDX23, DDX27, DDX41, DDX46, DDX5, DECR1, DHCR24, DHCR7, DHX15, DHX29, DIDO1, DLG5, DNAJA1, DNAJA2, DNAJA3, DNAJB11, DNAJB6, DNAJB9, DNAJC10, DNAJC13, DNAJC21, DNAJC25, DNTTIP1, DOCK5, DPM1, DRG1, DSC1, DSG1, DSP, DST, DTX3L, DZIP1L, EBP, EEF1D, EEF1E1, EEF1G, EEF2, EEFSEC, EFTUD2, EHD2, EIF2B4, EIF2S1, EIF2S2, EIF5B, ELMO2, EMD, EMILIN1, EMILIN2, ENO1, ENY2, EPB41L3, EPRS1, EPS15L1, ERC1, ERCC3, ERH, ESCO1, ESYT2, ETFA, EWSR1, EXD2, EXOC1, EXOC2, EXOC3, EXOC4, EZR, FABP5, FADS2, FAM120A, FAM120C, FARP1, FARP2, FARSA, FASN, FAU, FBL, FBN1, FBXO45, FHL1, FHL2, FIP1L1, FKBP11, FLG, FLG2, FLNA, FLOT1, FLOT2, FN1, FRMD4A, FRMD6, FSCN1, FTSJ3, G3BP1, G3BP2, GALNT7, GAPDH, GBP1, GIGYF2, GJA1, GLG1, GLI3, GLUD1, GNG12, GNL2, GNL3, GNPAT, GOLGA3, GOT2, GPATCH8, GPRC5A, GREM1, GRN, GSN, GSS, GSTP1, GULP1, GYS1, H1-0, H1-1, H1-10, H1-2, H1-3, H1-4, H1-5, H4C1, HACD3, HADHA, HADHB, HDAC1, HDAC2, HMGA1, HMGB2, HMGN1, HMGN2, HNRNPA1, HNRNPF, HNRNPH1, HNRNPM, HP1BP3, HRNR, HSBP1, HSD17B12, HSD17B4, HSP90AA1, HSP90AB1, HSP90B1, HSPA1L, HSPA2, HSPA5, HSPA8, HSPA9, HSPB1, HSPD1, HSPE1, HSPG2, HTRA1, IARS1, IFI16, IGFBP5, IGL, IKBIP, ILK, IMMT, IMP3, IMP4, INA, IQGAP1, IQSEC1, JAK1, JUP, KANK1, KANK2, KARS1, KHDRBS3, KIAA1217, KIAA2012, KIF13B, KIF1B, KIF1C, KIF7, KLC3, KPLCE, KPRP, KRT1, KRT10, KRT13, KRT14, KRT16, KRT17, KRT18, KRT2, KRT33B, KRT4, KRT5, KRT6A, KRT6B, KRT6C, KRT77, KRT78, KRT8, KRT80, KRT9, KTN1, LARS1, LDHA, LDHB, LEMD2, LGALS1, LGALS3BP, LIMA1, LIMS1, LIMS2, LLPH, LMCD1, LMF2, LMNA, LMO7, LOX, LOXL4, LPXN, LRRC59, LTBP1, LTBP2, LTN1, LTV1, LUC7L, LUC7L2, LUC7L3, LUZP1, LYAR, LYZ, MACF1, MAGED2, MAGI1, MAGT1, MAP1A, MAP1B, MAP2K3, MAP4, MAP4K4, MAP7D1, MAP7D3, MAPKAP1, MAPKBP1, MARK1, MARK2, MARK3, MARVELD1, MAST2, MAST4, MBD3, MBNL1, MCCC1, MCCC2, MCM5, MDH2, MDK, MED1, MFAP1, MGA, MGST3, MIB1, MICU1, MID1, MIDEAS, MINK1, MMP1, MOGS, MOXD1, MPHOSPH10, MRPL14, MRPL16, MRPS12, MRPS15, MRPS21, MSN, MTA2, MTCL1, MTCL2, MTDH, MTHFD1, MTMR1, MTMR10, MTMR2, MVP, MXRA5, MYADM, MYBBP1A, MYCBP2, MYH10, MYH14, MYH9, MYL6, MYL9, MYLK, MYO1B, MYO1C, MYO1D, MYO1E, MYO5A, MYO9A, MYO9B, MYOF, NACA, NAV1, NAV3, NDUFB3, NDUFS1, NEBL, NEK1, NEMF, NES, NFX1, NFXL1, NHSL3, NIPBL, NMT1, NOAZFP, NOB1, NOL9, NONO, NOP56, NOP58, NPM1, NSF, NSMF, NTN4, NTPCR, NUDT21, NUFIP2, NUMA1, NUMB, NUMBL, NUP153, NUP210L, OGT, OR3A1, ORMDL3, OSBPL3, OSBPL5, OSBPL8, OSTC, P4HA1, P4HB, PABPC1, PAICS, PARD3, PARD3B, PARP1, PARP9, PARVA, PBXIP1, PC, PCBP1, PCCA, PCCB, PCF11, PCM1, PCNT, PCOLCE, PDCD6IP, PDE4DIP, PDIA3, PDIA5, PDIA6, PDLIM7, PDS5B, PDZD11, PDZRN3, PEAK1, PFN1, PGAM5, PHB2, PHF3, PHF6, PHLDB2, PHOSPHO2, PIP, PKM, PKP1, PKP4, PLAGL1, PLAT, PLCD3, PLEC, PLEKHA5, PLEKHA6, PLEKHF1, PNPLA6, PPFIA1, PPFIBP1, PPIA, PPIB, PPIG, PPIL3, PPIL4, PRDX3, PRDX6, PRELP, PRKAR2A, PRKCI, PRKDC, PRMT5, PRP4K, PRPF19, PRPF38A, PRPF38B, PRPF40A, PRPF6, PRR14, PRRC2A, PRRC2B, PRRC2C, PRSS12, PRSS23, PSD3, PSMD11, PTDSS1, PTMA, PTPN13, PTPN14, PTPRK, PTPRT, PUF60, PXDN, RAB11FIP2, RAB11FIP5, RAB13, RAB3B, RABL6, RAE1, RALBP1, RAN, RAPGEF6, RARS1, RARS2, RASAL2, RBBP4, RBBP6, RBBP7, RBM14, RBM17, RBM25, RBM39, RBMX2, RCN1, RCN2, RECQL, REPS1, RER1, RFC1, RFC2, RFX4, RHBDF1, RICTOR, RIOK1, RNASEL, RNF216, RNF41, RP9, RPL10, RPL11, RPL12, RPL13, RPL13A, RPL14, RPL15, RPL17, RPL18, RPL18A, RPL19, RPL21, RPL22, RPL23, RPL23A, RPL24, RPL26, RPL26L1, RPL27, RPL27A, RPL28, RPL29, RPL3, RPL30, RPL31, RPL32, RPL34, RPL35, RPL36A, RPL36AL, RPL37, RPL37A, RPL38, RPL3L, RPL4, RPL5, RPL6, RPL7, RPL7A, RPL8, RPL9, RPLP1, RPLP2, RPN1, RPN2, RPS10, RPS11, RPS13, RPS14, RPS15, RPS15A, RPS16, RPS17, RPS18, RPS19, RPS2, RPS20, RPS23, RPS24, RPS25, RPS27, RPS27L, RPS28, RPS29, RPS3, RPS3A, RPS4X, RPS4Y1, RPS5, RPS6, RPS7, RPS8, RPS9, RPSA, RRBP1, RRP12, RRP1B, RUVBL2, SAFB, SAFB2, SAMM50, SAP18, SAP30BP, SAV1, SBF1, SBF2, SBSN, SCAPER, SCARF2, SDCBP, SDHAF3, SEC61B, SEC62, SECISBP2L, SEMA3B, SEMG1, SEMG2, SERBP1, SERPINB5, SERPINE1, SERPINE2, SERPINH1, SETX, SF3B1, SF3B4, SFI1, SFPQ, SFRP1, SFSWAP, SFXN3, SH3PXD2A, SHMT2, SHROOM3, SIGLEC12, SIPA1, SIPA1L3, SKP1, SLAIN2, SLC16A3, SLC16A7, SLC25A1, SLC25A11, SLC25A24, SLC25A3, SLC25A5, SLC26A7, SLC30A9, SLC3A2, SLIT2, SLIT3, SLU7, SMARCC1, SMARCC2, SMARCD1, SMARCD2, SMC1A, SMN1, SND1, SNRNP200, SNRNP27, SNTB2, SORBS3, SP3, SPARC, SPATS2, SPATS2L, SPRYD3, SPTBN1, SQOR, SQSTM1, SREK1, SREK1IP1, SRP14, SRP68, SRP72, SRP9, SRPK2, SRPRA, SRPRB, SRPX, SRRM1, SRRM2, SRSF11, SRSF3, SSC5D, SSR3, SSR4, SSRP1, STARD13, STEEP1, STT3B, SUB1, SULF2, SUPT16H, SURF6, SYNPO, TAOK1, TAPBPL, TBL2, TCERG1, TCOF1, TDRD1, TEC, TECR, TEPSIN, TFPI, TGFB1I1, THBS1, THRAP3, TIMMDC1, TIMP3, TJP1, TLN1, TLR6, TMCO1, TMEM131, TMOD3, TMPO, TNC, TNRC6A, TNS3, TOMM20, TOMM22, TOP2A, TOP3B, TOR4A, TPM2, TPM4, TPR, TRERF1, TRIM2, TRIM25, TRIM28, TRIM3, TRIM56, TRIO, TRIOBP, TRIP6, TRMT10C, TRPS1, TRRAP, TSPO, TSPYL5, TSR1, TTC13, TTC17, TUBB, TUBB3, TUBB6, TUBB8, TUFM, TXLNA, TXN, U2AF1, U2SURP, UACA, UBTF, UFL1, UFM1, UQCRC2, USP16, USP53, UTP3, UTRN, VAPA, VEZF1, VIM, VKORC1, VRK2, VWA8, WDR33, WDR82, WIZ, WNT5A, XRCC5, XRCC6, XRN2, YBX1, YME1L1, YWHAB, YWHAE, YWHAG, YWHAQ, YWHAZ, YY1, ZBTB1, ZBTB7A, ZC2HC1A, ZC3H15, ZC3H4, ZC3H7A, ZC3HAV1, ZCCHC17, ZCCHC2, ZEB1, ZEB2, ZFHX3, ZKSCAN8, ZNF148, ZNF22, ZNF316, ZNF318, ZNF512B, ZNF521, ZNF598, ZNF629, ZNF638
Column: elife-44597-fig2-data1.xlsx-Raw_Hs27-all-Gene_names; elife-44597-fig2-data1.xlsx-Raw_Hs27-all-Gene_names_1

Genes (413): ABCF1, ABCF2, ABLIM3, ACACA, ACAT1, ACTG1, ACTL6A, ACTR2, ACTR3, ADNP, AFDN, AGFG1, AHNAK, AKAP13, AKAP17A, AKAP8L, ALDOA, ANKRD11, ANPEP, AP2A1, AP2B1, AP2M1, AP3D1, ARGLU1, ARHGEF2, ARL6IP4, ARPC1B, ARPC2, ARPC3, ARPC4, ASPH, ATAD3A, ATAD3B, ATP1A1, ATP2A2, ATP5F1A, ATP5F1C, ATP5MK, ATXN2L, BACC1, BAG2, BAIAP2, BBX, BCLAF1, BPTF, BUD13, C11orf98, C1orf35, C8B, CAAP1, CACTIN, CALU, CAPN2, CAPZA1, CAPZB, CAV1, CAV2, CAVIN1, CAVIN2, CAVIN3, CBX3, CCNL1, CD59, CDC42BPA, CDC5L, CDK11B, CEBPZ, CEP170, CFAP410, CFL1, CHD4, CHERP, CKAP4, CLINT1, COL17A1, CPSF1, CPSF2, CPSF3, CPSF4, CSNK1A1, CSRP1, DCD, DDX10, DDX17, DDX18, DDX23, DDX41, DDX46, DDX5, DDX54, DDX55, DDX56, DDX6, DEK, DHX15, DLG5, DNAJA1, DNAJA2, DNAJA3, DPM1, DSG2, DSP, DYNLL1, EIF2B4, EIF2S1, EIF2S2, EIF5B, EIF6, ELOA, EMD, ENO1, ERH, EWSR1, FARSA, FAU, FHL2, FIP1L1, FRG1, FTSJ3, FUS, FXR1, G3BP1, GAPDH, GATAD2B, GNL2, GNL3, GNL3L, GPATCH4, GTPBP4, GTPBP6, H1-0, H1-10, H1-3, H1-5, H4C1, HADHB, HDAC1, HNRNPF, HNRNPH1, HNRNPM, HP1BP3, HSP90AB1, HSPA5, HSPA8, HSPA9, HSPB1, HSPD1, HTRA1, IMP3, ITGA6, ITGB4, JUP, KHDRBS1, KIAA1217, KIF14, KNOP1, KRT18, KTN1, LAMA3, LAMB3, LAMC2, LAS1L, LBR, LDHA, LGALS3BP, LLPH, LMNA, LRRC59, LUC7L2, LUC7L3, LYAR, MAGT1, MAP3K20, MAP4K4, MAP7D3, MAST2, MCCC1, MCCC2, MRPL14, MRPS12, MRPS15, MSN, MTA2, MTCL1, MTCL2, MTDH, MYBBP1A, MYCBP2, MYH10, MYH14, MYH9, MYL6, MYO1B, MYO1C, MYO1D, MYO1E, MYO5A, MYO6, MYO9B, NAT10, NEK1, NFX1, NFXL1, NIFK, NKTR, NOC4L, NOL9, NOM1, NOP14, NOP16, NOP53, NOP56, NOP58, NTPCR, NUFIP2, NUMA1, NUP153, P4HA1, P4HB, PABPC1, PAK1IP1, PARP1, PBRM1, PC, PCBP1, PCCA, PCCB, PELP1, PES1, PGAM5, PHF6, PHF8, PHLDB2, PKM, PKP2, PKP3, PKP4, PLEC, PLEKHA5, POLDIP3, POM121C, POP1, PPIA, PPP1R13L, PRKDC, PRP4K, PRPF38B, PRPF8, PRRC2B, PRRC2C, PTPN14, PTPRK, PUF60, RBBP4, RBBP6, RBM14, RBM17, RBM39, RBMX2, RCN1, RCN2, RFC1, RICTOR, RP9, RPL10, RPL10A, RPL11, RPL13, RPL17, RPL18, RPL18A, RPL19, RPL21, RPL22, RPL22L1, RPL23, RPL23A, RPL24, RPL26, RPL27, RPL27A, RPL28, RPL29, RPL3, RPL30, RPL31, RPL32, RPL34, RPL35, RPL36AL, RPL37A, RPL38, RPL4, RPL6, RPL7, RPL7A, RPL8, RPLP2, RPS11, RPS13, RPS14, RPS15, RPS15A, RPS16, RPS17, RPS18, RPS19, RPS2, RPS20, RPS23, RPS24, RPS25, RPS27, RPS27L, RPS28, RPS3, RPS3A, RPS5, RPS6, RPS7, RPS8, RPS9, RRBP1, RRP1, RRP12, RRP1B, RSBN1, RSBN1L, S100A14, SACK1B, SACK1H, SAP30BP, SART1, SDAD1, SEC13, SEC16A, SFPQ, SFRP1, SGPL1, SLC16A1, SLC16A3, SLC25A1, SLC25A12, SLC25A13, SLC25A3, SLC25A4, SLC25A5, SLC25A6, SMARCA4, SMARCA5, SMARCC1, SNRNP200, SON, SQOR, SREK1, SRP14, SRP9, SRRM1, SRRM2, STT3B, SUPT20H, SUPT7L, SURF6, TADA1, TADA3, TAF15, TASOR, TCERG1, TCOF1, TECR, TFG, TGFBI, THRAP3, TIMM50, TMEM33, TMOD3, TOP1, TPM3, TPM4, TRIM25, TRIM28, TRIM29, TRIP6, TRMT10C, TRRAP, TSR1, TUBA1B, TUBA4A, TUBB, TUBB4B, TUBB6, TUFM, U2SURP, UBAP2L, UPF1, USP16, UTP3, VIM, VWA8, WDR33, YBX1, YWHAE, YWHAG, YWHAZ, ZBED6, ZBTB21, ZC3HAV1, ZCCHC17, ZFP64, ZNF462, ZNF512B, ZNF638, ZNF800
Column: elife-44597-fig2-data1.xlsx-Processed_MCF10A_WT_vs_Beads-Gene_names

Genes (361): ABCF1, ABLIM3, ACAT1, ACSL1, ACTG1, ACTR2, ACTR3, ADNP, AFDN, AGFG1, AHNAK, AKAP13, AKAP8L, ANPEP, AP2A1, AP2B1, AP2M1, AP3D1, ARGLU1, ARHGEF2, ARL6IP4, ARPC1B, ARPC2, ARPC3, ARPC4, ASPH, ATAD3A, ATAD3B, ATP5F1A, ATP5F1C, ATP5MK, ATP5PO, ATXN2L, BAG2, BAIAP2, BBX, BCLAF1, C11orf98, C1orf35, C8B, CALU, CAPN2, CAPZA1, CAPZB, CAVIN1, CAVIN2, CBX3, CD59, CDC42BPA, CEP170, CFAP410, CHD4, CLINT1, CNOT12, COL17A1, CPSF1, CPSF2, CPSF3, CPSF4, CSNK1A1, CSRP1, CXXC1, DCD, DDX17, DDX41, DDX5, DDX54, DDX55, DDX6, DHX15, DLG5, DNAJA1, DNAJA3, DPM1, DSG2, DSP, DYNLL1, EIF2B4, EIF2S2, EIF5B, EMD, ENO1, ERH, EWSR1, FARSA, FAU, FHL2, FIP1L1, FMR1, FRG1, FTSJ3, FUS, G3BP1, GAPDH, GNL2, GNL3, GNL3L, GPATCH4, GTPBP4, H1-0, H1-10, H1-2, H1-5, H4C1, HADHB, HDAC2, HELZ, HNRNPF, HNRNPH1, HNRNPM, HSP90AB1, HSPA5, HSPA8, HSPA9, HSPB1, HSPD1, HTRA1, ILK, IMP3, INAVA, INTS6, ITGA6, ITGB4, JUP, KHDRBS1, KIAA1217, KIF14, KRT18, KTN1, LAMA3, LAMB3, LAMC2, LARP1, LGALS3BP, LIMS1, LMNA, LOX, LRRC59, LUC7L2, LUC7L3, LYAR, MAP3K20, MAP4K4, MAP7D3, MARK2, MAST2, MCM3AP, MOV10, MRPL14, MRPS12, MRPS15, MTCL1, MTCL2, MTDH, MYBBP1A, MYCBP2, MYH10, MYH14, MYH9, MYL6, MYO1B, MYO1C, MYO1D, MYO1E, MYO5A, MYO6, MYO9B, NAT10, NAV2, NEK1, NFX1, NFXL1, NIFK, NKTR, NOC4L, NOL9, NOM1, NOP14, NOP16, NOP53, NOP56, NOP58, NTPCR, NUFIP2, NUMA1, NUP153, P4HA1, P4HB, PABPC1, PABPC4, PARD3, PARP1, PC, PCBP1, PDLIM7, PGAM5, PHF6, PHF8, PHLDB2, PKP2, PKP3, PKP4, PLEC, PLEKHA5, PLEKHA6, POLDIP3, POM121C, PPIA, PPP1R13L, PRKDC, PRP4K, PRRC2B, PRRC2C, PTPN13, PTPN14, PTPRK, RBBP4, RBBP6, RBM14, RBM17, RBM39, RBMX2, RCN2, RICTOR, RP9, RPL10, RPL10A, RPL11, RPL13, RPL17, RPL18, RPL18A, RPL19, RPL21, RPL22, RPL22L1, RPL23, RPL23A, RPL24, RPL26, RPL27, RPL27A, RPL28, RPL29, RPL3, RPL31, RPL32, RPL34, RPL35, RPL36AL, RPL37A, RPL38, RPL4, RPL6, RPL7, RPL7A, RPL8, RPLP2, RPS10, RPS11, RPS13, RPS14, RPS15, RPS15A, RPS16, RPS17, RPS18, RPS19, RPS2, RPS20, RPS23, RPS24, RPS25, RPS27, RPS27L, RPS28, RPS3, RPS3A, RPS5, RPS6, RPS7, RPS8, RPS9, RRBP1, RRP12, RRP1B, RSBN1, RSBN1L, S100A14, SACK1B, SACK1H, SART1, SDAD1, SEC13, SEC16A, SFPQ, SFRP1, SLC16A1, SLC16A3, SLC25A1, SLC25A12, SLC25A13, SLC25A3, SLC25A4, SLC25A5, SLC25A6, SON, SQOR, SUPT20H, SUPT7L, SURF6, TADA1, TADA3, TAF15, TAF5L, TASOR, TCOF1, TECR, TFG, TGFBI, THRAP3, TIMM50, TMEM33, TMOD3, TOP1, TPM1, TPM3, TPM4, TRIM25, TRIM28, TRIM29, TRIP6, TRMT10C, TRRAP, TSR1, TUBA1B, TUBA4A, TUBB, TUBB4B, TUBB6, TUFM, U2SURP, UBAP2L, UPF1, UTP3, VIM, VWA8, WDR33, YBX1, YTHDF2, YWHAE, YWHAG, YWHAZ, ZBED6, ZBTB21, ZC2HC1A, ZC3HAV1, ZCCHC17, ZNF462, ZNF512B, ZNF638
Column: elife-44597-fig2-data1.xlsx-Processed_MCF10A_C1089S_vs_WT-Gene_names

Genes (350): ABCF1, ABLIM3, ACAP1, ACAT1, ACTG1, ACTR2, ACTR3, ADNP, AFDN, AGFG1, AHNAK, AKAP13, AKAP8L, ANPEP, AP2A1, AP2B1, AP2M1, AP3D1, ARGLU1, ARHGEF2, ARL6IP4, ARPC1B, ARPC2, ARPC3, ARPC4, ASPH, ATAD3A, ATAD3B, ATP2A2, ATP5F1A, ATP5F1C, ATP5MK, ATP5PO, ATXN2L, BAG2, BAIAP2, BBX, BCLAF1, C11orf98, C1orf35, C8B, CALU, CAPN2, CAPRIN1, CAPZA1, CAPZB, CAV1, CAVIN1, CAVIN2, CBX3, CD59, CDC42BPA, CEP170, CFAP410, CHD4, CLINT1, CNOT12, COL17A1, CPSF1, CPSF2, CPSF3, CPSF4, CSNK1A1, CSRP1, CXXC1, DCD, DDX17, DDX41, DDX5, DDX54, DDX55, DDX6, DLG5, DNAJA1, DNAJA3, DPM1, DSG2, DSP, DST, DYNLL1, EIF2B4, EIF2S2, EIF5B, EMD, ENO1, ERH, EWSR1, FARSA, FAU, FIP1L1, FRG1, FTSJ3, FUS, G3BP1, G3BP2, GAPDH, GNAI2, GNL2, GNL3, GNL3L, GPATCH4, GTPBP4, H1-0, H1-10, H1-3, H1-5, H4C1, HADHB, HDAC2, HNRNPF, HNRNPH1, HNRNPM, HSP90AB1, HSPA5, HSPA8, HSPA9, HSPB1, HSPD1, HTRA1, IMP3, ITGA6, ITGB4, JUP, KAT2A, KHDRBS1, KIAA1217, KIF14, KRT18, KTN1, LAMA3, LAMB3, LAMC2, LDHA, LGALS1, LGALS3BP, LIMS1, LMNA, LRRC59, LUC7L2, LUC7L3, LYAR, MAP3K20, MAP4K4, MAP7D3, MAST2, MINK1, MRPL14, MRPS12, MRPS15, MTCL1, MTCL2, MTDH, MYBBP1A, MYCBP2, MYH10, MYH14, MYH9, MYL6, MYO1B, MYO1C, MYO1D, MYO1E, MYO5A, MYO6, MYO9A, MYO9B, NAT10, NEK1, NFX1, NFXL1, NIFK, NOC4L, NOL9, NOM1, NOP14, NOP16, NOP53, NOP56, NOP58, NTPCR, NUFIP2, NUMA1, NUP153, P4HA1, P4HB, PABPC1, PABPC4, PARP1, PC, PCBP1, PGAM5, PHF8, PHLDB2, PKM, PKP2, PKP3, PKP4, PLEC, PLEKHA5, POLDIP3, POM121C, PPIA, PPP1R13L, PRKAR2A, PRKDC, PRP4K, PRRC2B, PRRC2C, PTPN14, PTPRK, RBBP4, RBBP6, RBM14, RBM39, RCN2, RICTOR, RP9, RPL10, RPL10A, RPL11, RPL12, RPL13, RPL17, RPL18, RPL18A, RPL19, RPL21, RPL22, RPL22L1, RPL23, RPL23A, RPL24, RPL26, RPL27, RPL27A, RPL28, RPL29, RPL3, RPL31, RPL32, RPL34, RPL35, RPL36A, RPL37A, RPL38, RPL4, RPL6, RPL7, RPL7A, RPL8, RPL9, RPLP2, RPS10, RPS11, RPS13, RPS14, RPS15, RPS15A, RPS16, RPS17, RPS18, RPS19, RPS2, RPS20, RPS23, RPS24, RPS25, RPS27, RPS27L, RPS3, RPS3A, RPS5, RPS6, RPS7, RPS8, RPS9, RRBP1, RRP12, RRP1B, RSBN1, RSBN1L, S100A14, SACK1B, SACK1H, SART1, SDAD1, SEC13, SEC16A, SFPQ, SFRP1, SLC16A1, SLC16A3, SLC25A1, SLC25A12, SLC25A13, SLC25A3, SLC25A5, SLC25A6, SON, SQOR, SUPT20H, SUPT7L, SURF6, TADA1, TADA3, TAF15, TAF5L, TASOR, TCOF1, TECR, TFG, TGFBI, THRAP3, TIMM50, TMEM33, TMOD3, TOP1, TPM1, TPM3, TPM4, TRIM25, TRIM28, TRIM29, TRIP6, TRMT10C, TRRAP, TSR1, TUBA1B, TUBA4A, TUBB, TUBB4B, TUBB6, TUFM, U2SURP, UBAP2L, UPF1, UTP3, VIM, VWA8, WDR33, YBX1, YME1L1, YWHAE, YWHAZ, ZBED6, ZBTB21, ZC3HAV1, ZCCHC17, ZNF462, ZNF512B
Column: elife-44597-fig2-data1.xlsx-Processed_MCF10A_D1067A_vs_WT-Gene_names

Genes (345): ABCF1, ABCF2, ACACA, ACAT1, ACSL1, ACTB, ACTL6A, ACTR2, ACTR3, ADNP, AHCTF1, AHNAK, AKAP13, AKAP17A, ALDOA, ANKRD11, AP2A1, AP2A2, AP2B1, AP3D1, ARGLU1, ARHGEF2, ARL6IP4, ARPC1B, ARPC2, ARPC3, ASPH, ATAD3A, ATP1A1, ATP5F1A, ATP5F1C, ATP5PO, BACC1, BAG2, BBX, BPTF, BUD13, C11orf98, C1orf35, CAAP1, CACTIN, CAPZA1, CAPZB, CAV1, CAV2, CAVIN1, CAVIN2, CAVIN3, CBX3, CCNL1, CDC42BPA, CDC5L, CDK11B, CDK17, CEBPZ, CEP170, CHCHD1, CHD4, CHERP, CHTF8, CKAP4, CKB, COXFA4, CPSF1, CSNK1A1, CSRP1, CTU1, CXXC1, DCD, DDX10, DDX17, DDX18, DDX23, DDX41, DDX46, DDX5, DDX56, DEK, DHX15, DNAJA1, DNAJA2, DNAJA3, DPM1, DSP, DYNLL1, EEF2, EIF2B4, EIF2S1, EIF2S2, EIF5B, EIF6, ELOA, EMD, ENO1, FARSA, FAU, FRG1, FSTL1, FTSJ3, GAPDH, GATAD2B, GNL2, GNL3, GNL3L, GPATCH4, GTPBP4, GTPBP6, H1-0, H1-10, H1-3, H1-5, H4C1, HADHB, HNRNPM, HP1BP3, HSP90AB1, HSPA5, HSPA8, HSPA9, HSPB1, HSPD1, HTRA1, IGFBP2, INTS6, JUP, KNOP1, KRT18, KTN1, LAMA3, LAMB3, LAMC2, LAS1L, LBR, LIMS1, LLPH, LMNA, LRRC59, LUC7L2, LUC7L3, LYAR, MACF1, MAGT1, MAP7, MAP7D3, MCCC1, MCCC2, MRPL14, MRPS12, MRPS15, MSN, MTA2, MTDH, MTREX, MYBBP1A, MYH10, MYH14, MYH9, MYL6, MYO1B, MYO1C, MYO1D, MYO1E, MYO5A, MYO6, MYO9B, NAT10, NFXL1, NIFK, NKAP, NKTR, NOB1, NOC4L, NOM1, NOP14, NOP16, NOP53, NOP56, NOP58, NTPCR, NUMA1, NUP153, P4HA1, P4HB, PARP1, PBRM1, PC, PCBP1, PCCA, PCCB, PDLIM7, PELP1, PES1, PGAM5, PHF6, PKM, PKP2, PKP3, PLEC, POLDIP3, POM121C, POP1, PPIA, PPP1R13L, PRKDC, PRP4K, PRPF38B, PRPF6, PRPF8, PTPN14, PTPRK, PUF60, RBBP4, RBBP6, RBM14, RBM17, RBM39, RBMX2, RFC1, RIOK1, RPL10, RPL10A, RPL11, RPL13, RPL17, RPL18, RPL19, RPL21, RPL22, RPL22L1, RPL23, RPL23A, RPL24, RPL27, RPL27A, RPL28, RPL29, RPL3, RPL31, RPL32, RPL34, RPL36A, RPL36AL, RPL37A, RPL38, RPL4, RPL6, RPL7, RPL7A, RPL8, RPLP2, RPS10, RPS11, RPS13, RPS14, RPS15, RPS15A, RPS16, RPS17, RPS18, RPS19, RPS2, RPS20, RPS23, RPS24, RPS25, RPS27, RPS27L, RPS28, RPS3, RPS3A, RPS5, RPS6, RPS7, RPS8, RPS9, RRBP1, RRP1, RRP12, RRP1B, RSBN1, S100A14, SACK1B, SACK1H, SAP30BP, SART1, SDAD1, SEC16A, SFRP1, SFXN3, SGPL1, SLC16A1, SLC16A3, SLC25A1, SLC25A10, SLC25A12, SLC25A13, SLC25A3, SLC25A5, SLC25A6, SMARCA4, SMARCA5, SMARCC1, SNRNP200, SON, SQOR, SREK1, SRP14, SRP9, SRRM1, SRRM2, STT3B, SURF6, TCERG1, TCOF1, TECR, TGFBI, TMEM33, TMOD3, TOP1, TPM3, TPM4, TRIM28, TRIM29, TRRAP, TSR1, TUBA1B, TUBA4A, TUBB, TUBB4B, TUBB6, TUFM, U2SURP, UPF2, USP16, VIM, YME1L1, YWHAE, YWHAG, YWHAZ, ZBED6, ZC3HAV1, ZCCHC17, ZFP64, ZNF512B, ZNF800
Column: elife-44597-fig2-data1.xlsx-Processed_MCF10A_D2_vs_Beads-Gene_names

Genes (362): ABCF1, ABCF2, ABLIM3, ACAT1, ACSL1, ACTB, ACTR2, ACTR3, ADNP, AFDN, AGFG1, AHCTF1, AHNAK, AKAP13, AKAP8L, ANPEP, AP2A1, AP2B1, AP2M1, AP3D1, ARGLU1, ARHGEF2, ARL6IP4, ARPC1B, ARPC2, ARPC3, ARPC4, ASPH, ATAD3A, ATAD3B, ATP5F1A, ATP5F1C, ATP5MK, ATP5PO, ATXN2L, BAG2, BAIAP2, BBX, BCLAF1, C11orf98, C1orf35, C8B, CALU, CAPN2, CAPZA1, CAPZB, CAV1, CAVIN1, CAVIN2, CBX3, CD59, CDC42BPA, CDK17, CEP170, CFAP410, CHD4, CHTF8, CLINT1, COL17A1, CPSF1, CPSF2, CPSF3, CPSF4, CSNK1A1, CSRP1, DCD, DDX17, DDX41, DDX5, DDX54, DDX55, DDX6, DLG5, DNAJA1, DNAJA2, DNAJA3, DPM1, DSG2, DSP, DYNLL1, EIF2B4, EIF2S2, EIF5B, EMD, ENO1, ERH, EWSR1, FARSA, FAU, FHL2, FIP1L1, FRG1, FSTL1, FTSJ3, FUS, FXR1, G3BP1, GAPDH, GNL2, GNL3, GNL3L, GPATCH4, GTPBP4, GTPBP6, H1-0, H1-10, H1-4, H1-5, H4C1, HADHB, HDAC2, HNRNPF, HNRNPH1, HNRNPM, HSP90AB1, HSPA5, HSPA8, HSPA9, HSPB1, HSPD1, HTRA1, IGFBP2, INAVA, INTS6, ITGA6, ITGB4, JUP, KAT2A, KHDRBS1, KIAA1217, KIF14, KRT18, KTN1, LAMA3, LAMB3, LAMC2, LDHA, LGALS3BP, LIMS1, LMNA, LRRC59, LUC7L2, LUC7L3, LYAR, MACF1, MAP3K20, MAP4K4, MAP7, MAP7D3, MAST2, MRPL14, MRPS12, MRPS15, MTCL1, MTCL2, MTDH, MYBBP1A, MYCBP2, MYH10, MYH14, MYH9, MYL6, MYO1B, MYO1C, MYO1D, MYO1E, MYO5A, MYO6, MYO9B, NAT10, NAV2, NEK1, NFX1, NFXL1, NIFK, NKTR, NOB1, NOC4L, NOL9, NOM1, NOP14, NOP16, NOP53, NOP56, NOP58, NTPCR, NUFIP2, NUMA1, NUP153, P4HA1, P4HB, PABPC1, PARP1, PC, PCBP1, PDLIM7, PGAM5, PHF8, PHLDB2, PKM, PKP2, PKP3, PKP4, PLEC, PLEKHA5, POLDIP3, POM121C, PPIA, PPP1R13L, PRKDC, PRP4K, PRPF8, PRRC2B, PRRC2C, PTPN14, PTPRK, RBBP4, RBBP6, RBM14, RBM39, RCN2, RICTOR, RP9, RPL10, RPL10A, RPL11, RPL13, RPL17, RPL18, RPL19, RPL21, RPL22, RPL22L1, RPL23, RPL23A, RPL24, RPL26, RPL27, RPL27A, RPL28, RPL29, RPL3, RPL31, RPL32, RPL34, RPL35, RPL36A, RPL36AL, RPL37A, RPL38, RPL4, RPL6, RPL7, RPL7A, RPL8, RPLP2, RPS10, RPS11, RPS13, RPS14, RPS15, RPS15A, RPS16, RPS17, RPS18, RPS19, RPS2, RPS20, RPS23, RPS24, RPS25, RPS27, RPS27L, RPS28, RPS3, RPS3A, RPS5, RPS6, RPS7, RPS8, RPS9, RRBP1, RRP1, RRP12, RRP1B, RSBN1, RSBN1L, S100A14, SACK1B, SACK1H, SART1, SDAD1, SEC13, SEC16A, SFPQ, SFRP1, SFXN3, SGPL1, SLC16A1, SLC16A3, SLC25A1, SLC25A10, SLC25A12, SLC25A13, SLC25A22, SLC25A3, SLC25A4, SLC25A5, SLC25A6, SON, SQOR, SUPT20H, SUPT7L, SURF6, TADA1, TADA3, TAF15, TAF5L, TASOR, TCERG1, TCOF1, TECR, TFG, TGFBI, THRAP3, TIMM50, TMEM33, TMOD3, TOP1, TPM3, TPM4, TRIM25, TRIM28, TRIM29, TRIP6, TRMT10C, TRRAP, TSR1, TUBA1B, TUBA4A, TUBB, TUBB4B, TUBB6, TUFM, U2SURP, UBAP2L, UPF1, VIM, VWA8, WDR33, YBX1, YME1L1, YWHAE, YWHAG, YWHAZ, ZBED6, ZBTB21, ZC3HAV1, ZCCHC17, ZNF462, ZNF512B, ZNF638
Column: elife-44597-fig2-data1.xlsx-Processed_MCF10A_K-ICD_vs_K-D2-Gene_names

Genes (549): ABCD3, ABCF2, ABLIM3, ACACA, ACAD11, ACSL3, ACTB, ACTG1, ACTR2, ACTR3, ADAMTS1, ADD1, ADD3, ADNP, AEBP1, AFDN, AHCY, AHNAK, AIMP1, AIMP2, AKAP13, ANPEP, ANXA1, AP2A1, AP2A2, AP2B1, AP2M1, AP2S1, AP3B1, AP3D1, AP3M1, AP3S1, ARF4, ARGLU1, ARHGAP22, ARHGAP23, ARHGEF17, ARHGEF2, ARHGEF28, ARHGEF40, ARHGEF5, ARID5B, ARL6IP4, ARMCX1, ARMCX3, ARPC2, ARPC3, ARPC4, ARPC5, ASCC3, ASPH, ATAD3A, ATAD3B, ATP5F1C, ATP5MF, ATP5PO, BAG2, BAIAP2, BANF1, BCLAF1, BTBD2, C1QTNF3, C1orf35, CACTIN, CALML5, CALR, CALU, CAPRIN1, CAPZA1, CAPZA2, CAPZB, CARD10, CAT, CAV1, CAV2, CAVIN1, CAVIN2, CAVIN3, CBX3, CCDC80, CCDC88A, CCN1, CCNT1, CCP110, CCSER2, CDC42BPA, CDK5RAP2, CDK9, CEMIP, CEP170, CEP170B, CEP97, CFAP410, CFL1, CHCHD3, CHD4, CHERP, CKAP4, CKAP5, CNOT12, CNP, COL15A1, COL16A1, COL18A1, COL1A1, COL1A2, COL21A1, COL5A1, COL5A2, COL6A1, COL6A2, COL6A3, COPA, CPXM2, CREBBP, CSRP1, CSRP2, CSTA, CTSB, CTSK, DAB2IP, DARS1, DCD, DDOST, DDX1, DDX23, DDX41, DDX46, DHCR24, DHX29, DLG5, DNAJA1, DNAJA2, DNAJA3, DNAJB6, DNAJC10, DNAJC21, DNTTIP1, DPM1, DRG1, DSC1, DSG1, DSP, DST, EEF1D, EEF1E1, EEF1G, EEF2, EEFSEC, EHD2, EIF2B4, EIF2S2, EMD, EMILIN1, EMILIN2, ENO1, EPB41L3, EPRS1, ERC1, ERH, ESYT2, EXOC1, EXOC2, EXOC3, EXOC4, FAM120A, FARP1, FARP2, FARSA, FAU, FBN1, FBXO45, FHL1, FHL2, FIP1L1, FKBP11, FLNA, FN1, FRMD4A, FRMD6, G3BP1, G3BP2, GAPDH, GLUD1, GNL3, GPATCH8, GREM1, GRN, GSN, GYS1, H1-0, H1-1, H1-10, H1-2, H1-3, H1-4, H1-5, H4C1, HADHB, HDAC1, HDAC2, HMGA1, HMGB2, HMGN2, HNRNPF, HNRNPH1, HNRNPM, HP1BP3, HSD17B12, HSP90AB1, HSP90B1, HSPA1L, HSPA5, HSPA8, HSPA9, HSPB1, HSPD1, HTRA1, IARS1, IFI16, IGFBP5, ILK, IMMT, INA, IQGAP1, IQSEC1, JUP, KANK2, KARS1, KIAA1217, KIF13B, KIF1B, KIF1C, KIF7, KPRP, KTN1, LGALS1, LGALS3BP, LIMS1, LLPH, LMF2, LMNA, LMO7, LOX, LOXL4, LRRC59, LTBP2, LTV1, LUC7L, LUC7L2, LUC7L3, LUZP1, MACF1, MAGED2, MAGT1, MAP1A, MAP1B, MAP4, MAP4K4, MAP7D1, MAPKAP1, MAPKBP1, MARK2, MARK3, MAST2, MAST4, MBNL1, MCCC1, MCCC2, MFAP1, MGST3, MID1, MIDEAS, MINK1, MOGS, MRPL14, MSN, MTCL1, MTCL2, MTDH, MTMR1, MVP, MXRA5, MYBBP1A, MYCBP2, MYH10, MYH14, MYH9, MYL6, MYL9, MYO1B, MYO1C, MYO1D, MYO1E, MYO5A, MYO9B, NAV1, NAV3, NEK1, NES, NFX1, NFXL1, NMT1, NOB1, NPM1, NTN4, NUP153, OSBPL3, OSBPL8, P4HA1, P4HB, PABPC1, PARD3, PARD3B, PARP1, PARVA, PBXIP1, PC, PCBP1, PCCA, PCCB, PCF11, PDCD6IP, PDLIM7, PDS5B, PDZD11, PFN1, PGAM5, PHLDB2, PKM, PKP4, PLEC, PLEKHA5, PNPLA6, PPFIA1, PPFIBP1, PPIA, PPIB, PPIG, PPIL4, PRKDC, PRPF38A, PRPF38B, PRPF40A, PRR14, PRRC2A, PRRC2B, PRRC2C, PRSS23, PTMA, PTPN13, PTPN14, PTPRK, PTPRT, PUF60, PXDN, RAB11FIP5, RAB3B, RAN, RAPGEF6, RARS1, RBBP4, RBM14, RBM17, RBM25, RBM39, RBMX2, RCN1, RCN2, RECQL, RFC1, RFX4, RICTOR, RNF41, RPL10, RPL11, RPL13, RPL13A, RPL17, RPL18, RPL18A, RPL19, RPL21, RPL22, RPL23, RPL23A, RPL24, RPL26, RPL26L1, RPL27, RPL27A, RPL28, RPL29, RPL3, RPL30, RPL31, RPL32, RPL34, RPL35, RPL36A, RPL36AL, RPL37, RPL37A, RPL38, RPL4, RPL5, RPL7, RPL7A, RPL8, RPL9, RPLP2, RPN1, RPN2, RPS10, RPS11, RPS13, RPS14, RPS15, RPS15A, RPS16, RPS17, RPS18, RPS19, RPS2, RPS20, RPS23, RPS24, RPS25, RPS27, RPS27L, RPS28, RPS29, RPS3, RPS3A, RPS4X, RPS4Y1, RPS5, RPS6, RPS7, RPS8, RPS9, RRBP1, RRP1B, SAP30BP, SBF2, SCARF2, SDCBP, SEC62, SERBP1, SERPINE1, SERPINE2, SFRP1, SH3PXD2A, SHROOM3, SIGLEC12, SIPA1, SLAIN2, SLC16A7, SLC25A1, SLC25A11, SLC25A24, SLC25A3, SLC25A5, SLIT2, SLIT3, SLU7, SMARCC2, SMC1A, SNRNP27, SPATS2, SPATS2L, SQOR, SREK1, SRP72, SRPK2, SRPRA, SRPRB, SRRM1, SRRM2, SRSF11, SSR3, SSRP1, STEEP1, STT3B, SUB1, SUPT16H, SURF6, TBL2, TCERG1, TECR, TGFB1I1, THBS1, THRAP3, TIMP3, TLN1, TLR6, TMEM131, TMOD3, TNC, TNS3, TOR4A, TPM4, TPR, TRIM2, TRIM28, TRIM3, TRMT10C, TRPS1, TSPO, TSR1, TUBB, TUBB3, TUBB6, TUFM, TXN, U2AF1, U2SURP, UACA, UFL1, USP53, UTP3, VEZF1, VIM, VRK2, WIZ, WNT5A, XRCC6, YBX1, YME1L1, YWHAB, YWHAE, YWHAG, YWHAQ, YWHAZ, YY1, ZC2HC1A, ZC3H15, ZC3H4, ZC3HAV1, ZCCHC17, ZEB1, ZEB2, ZFHX3, ZKSCAN8, ZNF148, ZNF316, ZNF318, ZNF598, ZNF629
Column: elife-44597-fig2-data1.xlsx-Processed_Hs27_WT_vs_Beads-Gene_names; elife-44597-fig2-data1.xlsx-Processed_Hs27_C1089S_vs_WT-Gene_names; elife-44597-fig2-data1.xlsx-Processed_Hs27_D1057A_vs_WT-Gene_names

Genes (64): ABLIM3, AFDN, ARHGEF2, ATAD3A, C8B, CD59, CEP170, COL17A1, CPSF1, CPSF2, CSNK1A1, DDX54, DLG5, DNAJA3, DSP, EMD, FIP1L1, HSPB1, ITGB4, LAMA3, LAMB3, LAMC2, LGALS3BP, MAP3K20, MAP4K4, MAP7D3, MRPL14, MTCL1, MTCL2, MYCBP2, NFX1, NTPCR, NUFIP2, NUMA1, NUP153, PKP2, PKP3, PKP4, PLEC, PLEKHA5, POM121C, PPP1R13L, PRKDC, PRRC2B, PTPN14, RBM14, RCN2, RSBN1L, S100A14, SACK1B, SACK1H, SEC16A, TASOR, TFG, TGFBI, TRIM29, TRIP6, TRMT10C, TRRAP, UBAP2L, VWA8, WDR33, ZC3HAV1, ZNF462
Column: elife-44597-fig2-data2.xlsx-MCF10A_WT_vs_Beads-Gene_names
Caption: Sixty-four proteins were >**2**  PTPRK domain-interaction summary.Spreadsheet of proteins that were statistically-enriched (p<0.05;>2 fold enrichment) on different PTPRK domains after pull downs and mass spectrometry. p values were determined using a two-sample, two-sided t test performed with truncation by a permutation-based FDR (threshold value 0.05; n ≥ 3)

Genes (28): ARHGEF2, ATAD3A, ATP5PO, CDK17, CEP170, CHCHD1, CHTF8, CSNK1A1, CTU1, INTS6, LAMA3, LAMB3, LAMC2, MAP7D3, MRPL14, NTPCR, NUMA1, NUP153, PKP2, PKP3, POLDIP3, POM121C, PPP1R13L, PTPN14, RBM14, SACK1B, TRIM29, ZC3HAV1
Column: elife-44597-fig2-data2.xlsx-MCF10A_D2_domain_vs_Beads-Gene_names

Genes (29): ABLIM3, AFDN, CEP170, CPSF2, CSNK1A1, DDX54, DLG5, DNAJA3, DSP, ITGB4, KIF14, LGALS3BP, MAP4K4, MTCL1, MTCL2, MYCBP2, NFX1, NUFIP2, PKP4, PRRC2B, RSBN1L, SACK1H, SEC16A, TASOR, TFG, TRMT10C, UBAP2L, WDR33, ZNF462
Column: elife-44597-fig2-data2.xlsx-MCF10A_K-ICD_vs_K-D2-Gene_names

Genes (75): ABLIM3, AFDN, ARHGEF2, ATAD3A, ATP5PO, C8B, CD59, CDK17, CEP170, CHCHD1, CHTF8, COL17A1, CPSF1, CPSF2, CSNK1A1, CTU1, DDX54, DLG5, DNAJA3, DSP, EMD, FIP1L1, FMR1, HSPB1, INTS6, ITGB4, KIF14, LAMA3, LAMB3, LAMC2, LGALS3BP, MAP3K20, MAP4K4, MAP7D3, MRPL14, MTCL1, MTCL2, MYCBP2, NFX1, NTPCR, NUFIP2, NUMA1, NUP153, PARD3, PKP2, PKP3, PKP4, PLEC, PLEKHA5, PLEKHA6, POLDIP3, POM121C, PPP1R13L, PRKDC, PRRC2B, PTPN14, RBM14, RCN2, RSBN1L, S100A14, SACK1B, SACK1H, SEC16A, TASOR, TFG, TGFBI, TRIM29, TRIP6, TRMT10C, TRRAP, UBAP2L, VWA8, WDR33, ZC3HAV1, ZNF462
Column: elife-44597-fig2-data2.xlsx-MCF10A_full_interactors-Gene_names

Genes (53): ABLIM3, AFDN, BTBD2, CALU, CAPRIN1, CEP170, CFAP410, COL15A1, COL18A1, CREBBP, DLG5, DNAJA3, DNAJC10, FRMD4A, G3BP2, IFI16, IQSEC1, KANK2, KIF7, LMO7, LOX, LUZP1, MACF1, MAP4K4, MAPKBP1, MTCL1, NAV1, NAV3, NEK1, PARD3, PDLIM7, PHLDB2, PKP4, PLEC, PLEKHA5, PPFIA1, PRRC2B, PRRC2C, PTPN13, PTPN14, RAB11FIP5, RBM14, SLAIN2, SLU7, SMARCC2, SRPK2, TNS3, TRIM3, TRMT10C, TRPS1, ZC3HAV1, ZNF316, ZNF629
Column: elife-44597-fig2-data2.xlsx-Hs27_WT_vs_Beads-Gene_names

Paper: PMC6440744 (part 3 of 4)
